Paper: PMC12721125 (part 66 of 164)
Source: Rummagene, which extracts columns of genes from supplementary tables. Genes are given as human symbols even where the study used another organism, and not in the table's order.

Column: peerj-13-20467-s006.xlsx-c5_go_v2023_2_Hs_symbols-Unnamed_171
Genes (971): STYXL1, HMGCS1, ROCK2, PTP4A3, SLC9B2, TIAM1, FCGR3A, FGF13, MYO3A, DPF2, SLC5A5, TERT, CACNG8, LDLRAP1, HLA-DMA, RNASEK, SYT2, DCAF11, EIF4E, TOMM5, DUSP7, CHGA, CREB3L4, EGR3, FTO, YWHAE, DRD4, SLC25A23, NLGN3, TCHP, FABP5, SHANK2, METTL15, DYRK1A, NABP1, TLR9, BMPR1B, TET3, RALBP1, DEFB109B, PCSK7, CADM4, IFNA8, CEP162, DHCR24, HK1, CCSAP, ZFP36L2, SLC30A8, CDK12, SSBP1, TLR4, ITGB1, NFKBID, SEMA4D, RASSF5, VAMP8, OR2AG2, EIF4A1, CTSD, CD320, F12, KAT8, MED25, LAG3, PLEKHF1, ZBTB7A, GBA1, CACNB4, CD46, SPI1, TMSB4X, CGN, FOSL1, CEP63, PDK2, SYT7, CXCL12, NCOA2, NONO, TOGARAM1, B3GNT6, CRELD1, IL7, WHRN, KRTAP5-9, SPO11, KCND1, CLASP1, RYK, CWH43, SPANXB1, INHBB, FOXA2, SUPT3H, NIPBL, FBXW11, MAPT, LDLRAD3, PPP3CB, PLEKHJ1, GAS2L1, CKMT2, MZT1, H3-3B, TRAF5, ATP5PF, TSPO, PSEN1, IVD, PCDH11X, PCK2, SPG7, ZNF827, KCNC4, PPIAL4F, KDM6B, CSH1, EPHA3, CRPPA, RNF31, SSTR5, HCN4, BIRC2, HSP90AA1, CYFIP2, KCNC1, SYNM, EPHB2, POGLUT3, LZTFL1, MICALL1, F13A1, CCL3L1, IL10, SNX6, PTPRA, GRIPAP1, CSNK1E, KCNQ1, MICA, RPL23, CPE, CNOT12, LY9, SRC, CEACAM8, PACSIN3, PDCD6IP, GTF2H1, CHD6, F2RL1, PQBP1, TENM1, CELF3, SUMO3, PGM5, CMTM3, SH3RF1, CDKN1A, DGKD, HLA-DPB1, SLC35G2, ERCC2, NGFR, EVL, PRC1, IL1R1, GLI2, SYF2, NCK1, KLHL22, RAD17, IFNB1, CHRFAM7A, DIP2A, SYNPO2L, OR2C1, RGCC, KLRC3, RPL5, SMARCC2, HAO1, LMOD2, CCL4, LPXN, SPEF2, CSNK1A1, UBE2C, SLC7A11, GTPBP4, BSG, DYNAP, CSF2, CHFR, GNRHR, DHX33, CDKN2B, SMPD3, CFAP206, SULF2, CALR3, EEA1, CAMSAP2, SNAP91, ETV7, PTN, CRLS1, HAX1, IL16, ARL11, DAPK3, FLOT1, IQGAP1, PRSS56, FNIP1, H1-2, MAP1LC3A, ATP6V1G2, SIRT2, EREG, NAGLU, DNAJB1, HAUS7, PPP1CB, TUBB4A, CHST2, KCNJ11, RAB32, RRP8, TMEM260, OGT, SMAD3, GRIN2B, CPB1, CITED1, FSIP2, CARMIL1, ANO9, IL12A, UXT, DSP, TENT4B, DMRTB1, NCOA1, PKD2, STAMBP, PES1, ELANE, DSPP, OTX1, CTDSP2, FLNA, RHOT2, C5AR1, KDM1A, EPS8, CD151, TLR3, TUBB, CAMP, SLC17A5, ECRG4, CCNI2, RSF1, FOXD4, HCK, FZD5, RPL36AL, GABARAP, CIITA, GANAB, TRMT61A, CACNG3, P2RX4, CRIPT, H2BC1, THBS1, PINK1, COL5A1, TIRAP, GALNTL5, GSTM1, CIB1, NFKBIZ, DCAF15, FANCA, TRIM58, PARK7, XKR9, DUSP16, ROBO4, GHRHR, EXOC6B, PDGFRA, FOXP3, HS6ST1, WDR77, TGFB1, SIRT1, FBXO7, CHP1, MMP3, IFI27, STUB1, EXOSC6, SEMA3G, GBX2, STK3, SHANK3, TTLL1, ERN2, IFI16, USF3, SAAL1, PLSCR3, ELMOD1, SNAI2, HLA-DQA1, CHRNA7, PAK3, DZIP3, EZH2, FOXC1, GPR157, SLC18A1, MVK, USP19, TP63, REEP1, ELAC1, INSYN2B, ATP8B3, HMX2, NUP107, NCLN, PTK7, GADD45A, GOLGA8K, GDF5, PLEK, ALDH3B1, USP7, LPAR2, CAMK1D, PPARA, EIF4A3, H4C9, PTPN2, PACRG, RAPGEF5, CLN5, MT-CO1, ETV2, KLHDC1, B3GNT7, KIF16B, EPB41L5, LSM1, OSBP, RADIL, SCRT2, TNNC1, PTCH1, STX19, ITPR1, DPP4, CRYAB, CHRM3, KLK7, PPARD, SLC39A6, CDK2AP2, CNTLN, NPPB, LGALS8, CAPN10, SAMD7, HIF1AN, TCP11, STXBP1, MPHOSPH6, FIRRM, VPS16, RDH10, TFDP3, PLK1, DDIT4, CASZ1, ZFYVE16, TRPM4, GMPR2, UNC5B, CARMIL2, GSDMA, SLC39A4, SCFD1, NFATC2, DBF4B, L1CAM, GRIK1, TBR1, DIP2B, LZTR1, GRB10, PIAS3, DYNC1LI1, SLC1A1, UCHL1, CENPO, CHUK, HSF1, CD63, SFTPD, TBC1D7, IL27RA, THOC6, SLC6A3, CFL2, OR11H1, TRPM1, SH3GL1, CLTC, PAXX, IL15, GRIA1, PYCARD, CNN1, SMAD2, FABP3, ELP6, EMILIN2, RPSA, LDLR, DYTN, HTR2A, MPO, IL23A, CTSA, PLA2G15, CACNA1G, CYP2A13, PTGES2, COPA, WASHC2C, SH3TC2, PIK3R6, TRIB1, VAMP2, NUP214, CTNNA1, ERBB2, KCNE1, EGF, OPRK1, CSK, ECE1, CHP2, PPM1J, HPX, DAB2, LRRK2, FN1, SACK1A, TOPORS, SEMA6A, CPAP, DDX47, RNF8, GOLGA8R, SH2D1A, POLD4, PAX6, MITD1, FXR1, VPS54, IL17A, MYADM, PALLD, LRRC55, IDE, GPR137, LPO, GDAP2, SMPD1, CDC73, TNFSF11, ATP2B4, CTR9, ORC2, ITGB5, HRC, SPRY4, GPX1, BMI1, RMDN1, NFE2L2, WNT4, BRMS1L, MAPK15, MYD88, SEMA3C, AVIL, HIF1A, HNRNPA0, SERINC3, COL3A1, SLCO1B3, DHX34, GBX1, XDH, CDH17, TRMO, BRIP1, NDUFAF2, RET, BRAF, IYD, CLN8, EZH1, GAP43, CCL19, GRIA3, CBX1, TRPV4, OAZ2, CCN3, POLR1E, LILRB4, CRY2, HLX, CD55, CACNG7, HFE, FLG2, GCNA, EDN1, IVNS1ABP, NDUFAB1, GTF3C4, TEKT5, LPCAT2, TRAF6, NEDD4, RESF1, NUDCD2, RNF168, ATP2C1, CTSC, SPINT2, DCT, CHMP4C, HOXA1, HEY2, SHMT2, PCSK1, CENPV, MPHOSPH10, NCAPG, TNF, RHOT1, HSPA1B, HNF4A, CRK, RB1, SLC29A4, PRDX2, LATS2, GAPVD1, KCNJ8, PEX5, STON2, TPT1, MSTN, TTLL12, ITGAX, RAB11FIP2, CBLN1, CYP7B1, CAV1, CHRNB2, PNPLA2, CSNK2A1, MDK, CTNNBIP1, PLEKHA7, SNRPG, EIF4E2, VEGFA, PPP3R2, HCN2, CLINT1, PDE5A, DGAT2, PPIA, DNAJC11, EGFR, PRKCD, GRP, PIK3C2A, SETD7, SEMG1, CER1, KLF9, FGF20, GSK3A, USP45, MAPK8, VDR, MSMP, FOXO3, CD209, P2RY1, CD86, LEF1, POLI, C1QTNF5, KLKB1, TLE6, GAS2, FABP4, STK17B, NPPA, KLF3, SLC11A1, CLIC2, BCL2L2, SIN3A, PDE4B, STX18, PKP2, IFNA2, TOM1, OCLN, UBR3, CBLL1, BCAP29, RORC, EXT1, SF3B1, GRIK5, LRP2, MRNIP, KCNK5, MYO16, KRT12, EPHB6, FYCO1, CARD16, NCKAP1L, SFRP1, CCNG2, SHH, SUCLG2, BMP7, TMBIM1, OSBPL6, RPS19, IRS2, CCL21, CHD4, NR2F2, RD3, SLC25A13, NDP, COX6A2, PIGY, OLIG1, ISLR2, CABP1, GRID2, CSNK2B, NUMB, PTPRH, TERF2, SLC30A5, PF4V1, CYP27B1, GOLGA8Q, SOCS7, MMP9, DDX54, EDNRA, PTPRJ, DNM1L, DPYSL2, POU4F2, WDR41, LTBP4, DEF6, DPYSL5, XRCC2, GABRR1, NPPC, WNT11, PARP2, SLC4A2, CAPRIN1, INTS11, TFRC, RAB26, TTPA, DNAJC3, CERS2, CNOT9, EYA3, PTK2B, TRPV1, SOX2, CRB1, CCNG1, TPCN1, DAB2IP, FUT1, PTH1R, UQCRFS1, MTOR, SSTR4, NPLOC4, SLC15A4, FBXW8, CCNB2, DPCD, SLC45A3, FFAR2, GSTK1, HDAC7, LMOD3, SSX2IP, RNF2, PSPH, SPHK2, CBLB, CPNE1, CFAP91, PRKCB, JAK2, CHMP6, KLK5, SERPINB4, IFFO1, TMBIM6, FOXJ2, STAU1, CR1, UNK, NOCT, IL6, POLR2M, CREBL2, GCSAML, OR2V1, F11R, INSYN2A, IL2RA, DLG3, CALM3, GABRA2, SLCO4A1, FECH, WWC1, INPP5B, PLA2G3, VDAC1, MPC2, CDC26, NHLH2, MC1R, TYW1B, NOTCH3, TP53BP1, HMGCS2, TBC1D12, ROBO2, CCNO, CCRL2, DPH3, NR2E1, ID2, SIGLEC15, IKBKB, CNOT11, CARD9, HOXA3, HAPSTR1, DNM2, PHB2, PIK3R4, RHBDL3, RBM15B, SEMA3B, MICAL1, RGS2, SLC35E3, STK11, CLEC4A, HP, IGF1, PLEKHF2, KIF5B, UBB, RPS27L, SEC22B, FRS2, ENTR1, ATP6AP1, BCCIP, GABRP, ZEB1, CDC42, OLFM1, RNF25, NUP98, KIF18A, ITGB1BP1, METTL3, CCN6, C2CD4B, BMP10, MYLK2, TPR, IFIT5, UGCG, BAG4, SNF8, MAPK11, MALT1, ATP6V0C, PLK2, SRPX2, ZDHHC21, CCL17, STK4, EDN3, PIGW, P2RX7, LYZ, TRRAP, DCC, TNIP1, CLSTN3, WNT9B, PTK2, KCNJ10, CD80, MPP1, MYO3B, VASN, PIGF, GGT5, RASAL2, CYLC1, CLPTM1L, EPHA2, CALM2, GATA6, INHBA, WFDC1, SLC8A1, PKM, JPH3, RLIG1, PCID2, DVL1, CENPA, SNU13, KIF3B, CHEK1, PLA2G6, SSTR1, RP1, USP9X, OFD1, SCGB1A1, TSPAN15, IFNG, SLC2A4, P2RY4, CCR7, RAD51, ATP11C, CREB3, CLCF1, PTPRQ, IRF4, MDM4, IL2, EEF1G, VPS50, TOP6BL, DDR1, HES1, DSG4, NFATC4, SNX32, FBXW7, CHRNA2, MAPK6, GRAMD4, INS, C5, SLC47A1, DNLZ, C1orf146, CDH13, SUCNR1, MARVELD3, VTI1B, FLII, RCSD1, PKHD1, MAB21L1, RNF103, TNFSF9, WDR81, MLC1, TGFBR1, SIX4, SERPINB7, CEBPG, OR2M4, TRO, NFRKB, CUTC, LEP, SCN4A, TWIST1, PROK2, PPARGC1A, LRRC7, INHBE, PECAM1, JSRP1, VTN, TENM2, SLC24A4, RAB24, CYBB, IMPA2, CACNA2D3, ATP5MGL, PIK3CD, PDK4, CSPG5, LPCAT3, GPR137B, PLAA, PDCD6, KRT6A, PON3, ULK2, EFNA2, SNAI1, MID2, BCL2L1, SPTBN2, GCK, IL6ST, MAPKAPK3, DMAP1, EMX1, SGSM1, ITGAM, CFAP276, FUNDC2, FHOD1, OR1A2, MAN2B1, CLEC12A, SLC38A5, NMNAT2

Column: peerj-13-20467-s006.xlsx-c5_go_v2023_2_Hs_symbols-Unnamed_172
Genes (962): TOMM6, TLN1, PARP3, HS6ST2, CADPS, UBE2S, CRB2, OAZ3, DPYSL3, SERPINB5, GALNTL6, DYNLT3, GOLPH3, CHRDL1, SIX4, NUTF2, CD38, LYN, RAB29, SNCA, FCRL2, GATA3, KLC2, GCG, TMOD1, EMP2, TYW3, CSNK2B, MEI4, EZH2, WNT4, CA2, CREBRF, RPL7, CACNG4, RNF4, RAN, MICB, TREX1, BNIP1, ELANE, P2RX7, SPX, TRIM6, PLEC, H1-3, IL17D, HNF1B, KLHDC10, TMEM161A, DISC1, ITGB6, CYP2A6, GRIN2C, RAB3GAP1, CFHR5, CARMIL2, XRCC3, KARS1, NPRL3, DAB2IP, DEFB110, CRY1, NDUFB1, VASN, CTSC, VDAC1, HIP1R, CSF1, LPAR3, CLIP3, EEF2, LMAN1, MLH1, PLEKHM1, WNK4, PRSS8, GFY, POLR1F, DMRTC1, HLA-DQA2, SNW1, PTK2, SCPEP1, DCTN1, NCF1, MCOLN1, SKI, SSTR5, PPP1CC, SPTBN4, SLC39A5, HSP90B1, F13B, KCNRG, FFAR3, CYP8B1, CALB1, GRIA4, NCOA5, GANC, TXNIP, SLC4A3, CDC27, NPM1, INO80, LAMA1, CLEC3B, PLEKHO1, MT-CO2, MAPK14, MSL2, SLCO1B3-SLCO1B7, TNKS2, TICAM1, CRYL1, RPL5, CSH2, PGF, MYC, SLC33A1, SPATA16, IGF1R, EPB41, GRIK2, SPRTN, TMBIM6, GFAP, SMPD2, DRAXIN, SCN5A, PIGY, MTFR1, FXR1, EPB41L3, P2RY6, CR2, IRS1, CCDC8, WRAP73, INCA1, GRB2, TSPYL5, FOXD4L1, NUP35, LRRK2, PLEKHG2, FXR2, SYT9, GMPS, SETDB1, DND1, LDLRAP1, CNKSR2, IL15RA, INSYN2B, SYCP2, COL4A1, OXTR, TBX6, TRERF1, DMTN, TFRC, RHOT2, MACF1, CLEC12B, WWOX, GABRQ, NRG3, CHRNB2, CDK3, PTPN22, GLI3, TH, C17orf75, BIRC3, RAB11FIP2, EMC10, ERICH3, CD3E, FOXC2, PPFIA2, CARD19, CABP4, GCLC, ELAPOR2, SSH1, JPH4, CHD5, SOD1, AVP, FOS, HSPA1A, PPARG, EIF4ENIF1, FGF2, LDOC1, KRTAP6-1, ECT2, PIGG, ELMOD2, COX6B1, VEGFB, CD68, PLEKHN1, CALM3, CDC50A, NCAPG2, MYO1C, MAPRE1, DOHH, MSH2, TIRAP, SIX1, CHMP1A, TSC1, TAC3, MCC, PRKCQ, GAS2L1, GDF6, FANCD2, CAMK2A, BRK1, CAVIN4, IFNB1, KCNE2, USP46, POMGNT1, HTR2B, MADD, B3GNT7, SLC22A13, TREM2, LPCAT3, SLC25A33, EHD2, VIL1, SH3GL2, NFKB1, RNF8, EED, SMAD7, CELF4, DSP, WNK1, POMC, POLE, CACNA2D4, DNM3, RPE65, FOXP1, CCL3L3, OR2C3, GJB2, BCL10, MAK, KISS1, SAV1, FIS1, CCL24, VDR, SETD5, CHST4, TYROBP, DAPL1, CD58, RPS28, TYK2, IFITM1, ATP5PO, DDX1, RFLNA, PAX6, FAAH, KRIT1, PF4, OR2A4, LMOD3, REEP2, PPM1K, STARD13, SLC8A1, NUF2, NOX4, SHH, BMP2, MTREX, LGALS1, JAK2, HLA-DQA1, LUC7L, GAPDHS, RCAN1, ERBB2, CLSTN1, GOLGA8M, DIP2B, CIPC, UBE2K, WFDC10A, CEP164, CASP1, DCLK1, WNT10B, CYTH1, TULP3, ESRP1, F2RL1, CFAP97, G3BP1, TSPEAR, PDE4B, NCK2, GOLGA8S, CTR9, CX3CL1, CD47, NHERF4, SSTR2, HDAC1, H1-0, CSNK2A2, EHD1, CTSF, AUP1, GTF3C5, FLNA, SGF29, CEP128, FCGRT, SART3, BTG2, DUSP14, PLXND1, STX1A, KDR, VEPH1, TLE7, GOLGA8R, VIP, PPP2CA, CD14, SLC2A1, OR2AJ1, PDPK1, CHI3L1, PPARA, FANCC, DVL2, KLK7, LONP1, PPM1A, MAPK7, SOX3, PEX5L, ARL13A, NRP1, SPEM1, CCNB3, MASP1, EYA4, KIF17, ITGB1, SCN4B, DRD1, CLIC3, YTHDF1, PREX1, RAPGEF3, STX11, TSPAN5, CAD, CD109, ATP12A, KAT2A, SNAPIN, CBX2, KAT5, CLN6, FOSL2, OPHN1, GPR27, SRC, CENPK, CCND1, TCP11X1, DUSP19, OR2M5, PCSK9, STAG3, MIDN, DGKE, MLST8, CNN2, LCE1A, TARDBP, SAXO6, STAMBP, SYPL2, DDX55, SAXO1, UNC13A, CYLC2, DCAF1, GCM1, EMILIN3, INHBB, IFNAR1, DAG1, BCL2L11, OLIG2, GSTZ1, GABRR2, HAUS8, CYB5R1, INPP5F, RPL11, KCNC2, KIF4A, NPPC, EN1, TGFB1, RASAL3, FOXJ3, STYXL2, GRIK1, MAP1LC3B, STAT1, NOX1, ISLR, NAV3, PYCR1, JAK3, GSDMB, TRPV1, DTNA, PLS1, HFE, PEG10, FUZ, SAP30L, NR0B1, TICRR, DNAJB2, HIPK2, SMARCD1, CTDSPL, DOCK1, UXT, SLITRK3, SLC32A1, PAX2, KEL, BMP1, PIK3R1, KIF22, SLC2A3, MFHAS1, CAV1, VPS4A, CEP68, TRMT1, TXK, XRCC1, ATP6V1H, WDR45, SLITRK6, RPL27, ITPR2, FOXO1, EPHA4, BCAP31, NCOA4, HDAC9, INPP5K, TLR7, FBXW7, CD22, TRMT61B, MSN, MMP9, CNOT2, JARID2, HDLBP, CSNK1D, BRPF1, PIH1D1, ROPN1L, PRICKLE1, LZTS2, RIOK2, COL5A2, RANBP3L, CTTN, TNNC2, CREB1, SHANK3, CREB3L1, GBE1, PPT1, B3GNT8, HRAS, RPL37, KMO, F2, CSPG4, DEPDC5, SEMA3D, DPY19L2, VPS54, FES, CD28, CPB2, EDNRB, NDC80, GRID1, PBRM1, PLA2G3, HNRNPU, SEMA3C, EDN2, ETV1, PRELP, MEFV, ESAM, HSP90AB1, CCNH, PTPRD, KCTD1, OR11H12, DGKQ, GABARAPL1, CROCC, MKLN1, RNF11, GGT6, OR51E2, CIMIP4, CALCA, PPIB, MST1R, CFAP418, CHUK, CRELD2, ZFP36, C1QTNF12, C14orf39, POFUT3, SPOCD1, CLDN18, STK24, TMEM119, PROX1, GAS6, CLASP2, NPPB, CBLN1, HSPA5, TNFAIP2, HIF1A, IST1, CCNJ, DPF3, FGF8, IGFBP5, CAPRIN2, KCNJ8, PIDD1, CSNK1E, SIGLEC10, PHF23, ELAC2, ATP5MJ, GPR158, TIAM1, KMT2E, IL7R, BAIAP3, SEMA4A, QRICH1, SIN3B, CDH11, INAVA, CTSD, MOG, BCL3, SLC19A1, CAMLG, CAMK1, IFI27, NEFL, KCND2, STRN, DIPK2A, TAF10, ERFE, IL23R, BRINP1, KCNJ11, PRELID1, CLEC4C, EFNA5, SERPINE2, MAP2K5, CYC1, MPP7, GPR137B, CPNE3, SCAND3, IL12B, TEX12, GHITM, CFAP221, CATSPERT, PIK3CG, PDGFB, RAB25, PDK3, WNT9B, GSK3B, SNX33, NPC1, RPSA2, VDAC2, NKX2-1, RPA2, CITED2, LAMP1, FLOT2, PCDH11Y, MYOC, E4F1, FEM1A, SYBU, GSTM2, KRT6B, ZFAND1, PLCB1, GRPEL1, PIM1, WDR81, EPO, TDG, SAA1, MYO3B, GEN1, CXCL13, DST, LGALS9, CCNP, RARRES2, SRCIN1, FURIN, S100A12, KAT2B, IL20RB, CD86, ANXA1, IL17RA, RBM15, RC3H1, RASA4, SPHK2, CRYAB, LPAR4, SGSM2, IQSEC1, CENPC, CYP1B1, CHODL, POLR2G, MRM1, TBC1D14, CTU1, HLA-DMB, LILRA5, ROCK1, PLA2G7, KITLG, SLC9A1, SH3GLB1, STK4, CCNC, NABP2, CAV3, MDK, DDR2, FABP5, CNOT1, IMMP1L, SERINC5, IL2, CENPP, ECE2, SAMD4A, SYT3, RPS7, TPCN1, FZD5, FLRT2, PLA2G1B, PDE8B, IVNS1ABP, TRIM8, HLA-A, E2F4, ID3, TOX, PAFAH1B1, SHROOM2, SERPINB8, VRK3, CLTCL1, GRIN1, RFFL, THOC7, VEGFA, WFDC1, CTC1, MT3, MTCL1, HIRA, CEBPB, KCNK3, EARS2, F2R, IL2RG, MAPKAP1, WNT16, EGR1, SPINK5, CA9, SIAH2, SETBP1, MECP2, RRM1, CCL21, TRPM2, PELI3, PRKACA, STUB1, CFAP298, CDX2, SLC35E4, PTAFR, PDK4, SACK1B, IRF5, ETV3, SLC38A6, RNF31, ALDH3B2, RSAD2, VPS18, RAD50, ERCC6, RORA, RAC2, DNPH1, SNAP25, IQGAP2, PNPLA3, TPX2, NIPSNAP2, CYSLTR1, FUT3, TTC39B, IL33, POF1B, PARP1, ATP6V1B1, ATP2C2, OSBP2, GRB14, NAAA, PLD4, SLC5A1, SH2D2A, TGFBR2, PEF1, RRP8, HOXA4, SLC39A12, RBM17, EXOSC7, ISG20, HPSE, NEUROD1, SUPT7L, TEC, STEAP4, HEXA, TBCD, LUC7L2, WT1, C3, CDSN, PPP3CC, CIDEB, HAS2, CLU, SYCP2L, SNAI1, CGN, CLN3, PRMT2, EPHA7, MARK4, EXTL3, USP9Y, DCN, CHRM1, SLC39A14, CNPY2, TUBB4B, OXCT2, RNASEL, DCLRE1C, TNFRSF19, KLRC4, BMPR1A, MED30, SLC4A8, LHX2, DHX58, PLCG2, SLIT2, MAP1A, DLG4, HNRNPA1, LPGAT1, IFI6, LSM10, SLC18A2, RBM4, SLC2A8, HADH, IFNA1, PIGZ, DVL1, HCN3, DCAF12, FEZ1, SNORC, IKBKE, PPARD, ODAD2, MTPN, FRZB, CDH2, EZH1, ECSCR, NCK1, SAMD14, PTPRJ, TMTC1, KCNK6, WWC2, EFNA3, PIBF1, H3-3A, SPRY1, CDK2AP1, MSTN, CDH26, WNT5A, EIF4A2, ZSCAN4, PTPRO, HMGCS2, VMP1, CHD7, NFKBIZ, EXOC7, GABRA3, PTGIS, CACNA1H, CD9, ATP8B4, VPS51, ZFYVE27, TPM1, ATP6V0D1, CHRNA3, HOMER1, PLD6, ORAI1, PBXIP1, C5AR1, SDC1, PTK2B, TWSG1, H3-5, L3MBTL3, CRLF2, OR2V2, PLA2G4A, TENT5A, OSBPL7, COPG1, FSHR, MME, CSF2RA, NUP133, PLIN2, TPCN2, USP9X, RAPGEF6, CREBBP, SUMO1, CEBPZ, KCNK1, PDX1, STOML2, GADD45B, CDC6, KLRC4-KLRK1, CHMP7, RFX5, PPIAL4G, NR1I3, HLTF, DROSHA, DDX5, HPS4, MED1, CHRM4, PLAU, NPR2, CD200, CBLL1, SNAI2, PDE4C, HGS, LIMK1, NEK9, NOTCH1, THOC1, SLC35B4, CCL5, TMIGD2, CAMSAP3, CYLD, PDE9A, C2CD2L, TRAF6, CCL18, CLASP1, HCLS1, FBXL20, PJVK, U2AF2, RDH10, MS4A3, SHB, CD59, SLC10A1, CPLANE2, FRMPD2, CHMP5, CGNL1

Column: peerj-13-20467-s006.xlsx-c5_go_v2023_2_Hs_symbols-Unnamed_173
Genes (965): CUL1, MTOR, ZFP36L1, CHI3L2, SETD1A, STRA8, CCDC88A, CADM1, CBLL2, PPP2R1A, MT3, GABRR1, RPL37A, RAB3GAP2, IRAK1, SNAI2, SPTBN2, CEP170, ITGB8, RASGRP3, RPS3, CCNQ, RAMP2, SDC4, USF1, CLIC4, NUP153, PTPRU, KIT, CCR1, NHEJ1, SLC8A1, NPTN, VDAC3, SLC35A1, RBPJ, CEP131, GDF2, CARM1, PACRG, SLC5A7, PAX6, STK39, WNT11, DLGAP1, IQSEC1, SOX4, LAMB2, DIRAS1, OSCP1, GNAI3, IL37, GPR17, CHD6, CREB3L2, MYOD1, CXCL8, MASP2, KITLG, CHRM5, INPPL1, MID2, EPHB1, POLE2, PPP6R2, CLDN3, SPEM3, ESR2, CAMK2B, CYP2A7, CHERP, MERTK, POU4F1, ISG20L2, TLR3, TBX18, NLGN1, EME1, TRIM27, PTPRM, KSR1, VWC2, RAB14, DRD2, GIP, C3AR1, CNTF, FBXO7, NKX3-1, AVPR1A, SLIT2, SKIL, METTL3, PPM1B, TRPM8, CGAS, RYR1, PREX2, BCL2L2, CEP70, MAFF, SLC10A2, GTF3C6, ARL13B, DTL, TADA1, ETV3L, PNPLA3, DRG1, TUBB6, GORAB, GAS2L2, RC3H2, FZR1, CDK10, SKAP1, PSMG2, PRG2, OR2M7, VEGFA, GADD45G, CDK4, CHMP6, SNX19, CTBP1, SLC36A1, IFT54, CTSH, RNF111, DDX3X, JSRP1, SCG2, FOXD4L3, CXCL12, TLN1, CRHBP, CRP, NNT, EIF4A3, ENPP3, CREB1, PTGER4, NIBAN2, TRMT9B, C1QBP, FAF1, CARD10, FUZ, TMLHE, PDX1, UCHL1, MS4A1, REG3A, CTSG, DDOST, SCN7A, GABRA4, PERP, OSBPL10, GSKIP, IL21, PLXNB1, THOC1, GRID2, ENPP2, GOT1, SIX1, PARP9, SCIN, BAK1, WDR45B, WNT5A, TTL, TSPAN4, SPRY2, SIRT1, GRID1, GCC2, OR11H2, VTN, TOMM7, RASA4B, EIF4G1, CBLN2, EEF1AKMT1, HMGB2, FBXO45, CBFB, NSG1, HOXA5, HAVCR2, EHMT2, NR1H4, ATP7A, ENDOG, VIPR2, CLCN3, CRYAB, RAPGEFL1, ALDH4A1, IGF2R, SYCP1, PPM1L, PKD1, NPPC, PER2, SLC45A2, SCN11A, STAT5A, CTSE, DGAT2, OPALIN, WNT10B, SLC9A1, STARD13, ECE1, PTPRZ1, TPM1, EZH2, SANBR, PYCR2, PTPRO, RRP7A, FOXP1, NVL, GRIN2D, HRG, RAF1, FEM1A, CLEC4D, PLCG2, KCNE3, WWC3, EGLN1, MYH10, MRM2, BMP4, CPB2, PCDH12, KNL1, MED4, INS, SAMD1, F2R, H3-3B, EZR, GAPDH, SPTBN5, LBP, PBLD, EGR1, MAX, TLR9, CENPQ, TFDP1, CHP1, E2F1, HLA-DQB1, IL12A, EHD3, SIAH3, GP1BA, ECM1, COL4A2, TAB1, SOX8, STX1B, FOSL1, FUT2, JPH2, MECP2, NCAPH, TOPBP1, RBM19, SMPD3, CD5L, ITGA3, KCND3, CCNI, PAF1, IL33, EEF1A1, GNA11, TNNI1, WWOX, BMP10, DHCR24, SLC23A1, MGARP, HPS5, MCTP1, SLC8A2, PPARGC1A, SLC22A1, SCN5A, RFLNB, CFL1, EFNA4, EPRS1, TNFSF11, CADPS2, PRKN, SELENOS, HRAS, TGFB2, BLID, CUL3, SIGLEC11, UVRAG, CDK6, ORAI1, BCL2L13, KLF7, FIRRM, STAT2, MTMR2, HSPA8, CHRNA4, RAPH1, SEMA3D, NEUROG1, CLU, PIKFYVE, POLR1G, IFNG, PPARGC1B, STRN3, CENPE, STK38, TRIAP1, LMBRD1, CANX, PTS, NUP107, PCSK9, USP28, ERFE, HNRNPC, LACRT, DNTTIP1, KRT6C, CCL24, DPP9, FXR2, TAC4, LRSAM1, WDPCP, NOXA1, MAP1LC3B2, OR2W1, CRNN, GRPEL2, LPAR6, ATP9A, ERBB3, DVL3, DACT1, TRIB3, CCL19, HS6ST3, POMC, CTHRC1, CIB1, GOLGA8S, EVL, CALCB, PAFAH1B1, CAMK1D, CD96, YBX3, RAD51, CLN3, FLRT3, MT-CO3, KIF18A, LAMA1, NBEAL2, VEGFC, COL8A1, POMGNT2, FYCO1, PNPLA4, DAAM2, IRF6, HMGCR, RETN, MAL, MTSS2, CTCF, SOCS1, SPNS2, NAPEPLD, SLITRK6, DUSP2, PDK4, GCGR, IMMP2L, CCL3, NLRP3, XPR1, NHERF1, LIF, SEMA4B, C9orf72, PTK7, NCOA7, LEP, SYT4, EHHADH, SLC25A51, SLC18A3, SH3RF1, CSNK2B, PXDC1, KRT18, IST1, RCOR1, CAP1, GSTM4, CD24, RAP2A, KCNN4, VPS4B, GAST, PARP4, CDC6, PI16, USP9X, CDK5R1, HTR2B, FZD10, MEI4, LMAN1L, MSH6, FLNA, TBC1D17, SPAG5, LGALS9, DMRTC1B, CACNA1A, BRPF3, CBX3, VMP1, DAB2, CTNND1, RACK1, SART3, TIRAP, ENG, FABP5, POLR2M, LSM11, PLD1, CCNJL, B3GNT9, WRN, NPM1, SLC5A2, DCLK1, RFXANK, FFAR4, FGF9, STMN1, SETDB2, DDX50, TRIM62, CLIP3, CACNA1I, MLLT11, GIMAP5, PPFIA1, C2CD2L, SYK, LPAR3, TBC1D20, ROCK2, HIP1R, RNASET2, DDX56, IPO5, MARCO, OSTN, SFRP1, TMF1, SNX9, PIH1D2, CARTPT, XRCC5, XKR8, SERPINB9, COPG2, SNX4, SYN1, RXFP2, DVL2, CBFA2T3, DHX9, COX6B2, HBEGF, B3GNT8, GSDMC, IL13RA2, KCNMA1, OPRPN, SRMS, UBQLN1, CASP1, SREK1, IL4, FEM1B, CNOT2, PLB1, MED12, FSCN1, NDEL1, PIK3C2B, PPARG, CREBRF, DCAF10, CD19, CDC123, IFNAR2, RFTN1, USP22, TOB1, CFAP300, SLC10A7, SESN1, GH1, IL18, ESRP2, PSMC3IP, CACNB1, RPGR, LTB4R, CEACAM1, GJA4, MFN1, TNFSF12, TAP1, TLR1, STC1, TUBA3C, CHUK, TDRD1, RPS7, DKK1, BRSK1, H1-1, CSF2RB, KCNK7, UBB, ELAVL4, DAB1, TRPV4, CD3E, PBRM1, LPCAT4, RAB26, ZNF804A, GOLGA8T, MAP4K4, PIGH, IGFBP7, FOXP3, MORC2, IRS2, RMI2, CCNE1, SERPINB6, PPIAL4H, GCLM, KIF2B, HLA-DPA1, TNKS, USP47, TRIP13, KMO, SNAP25, TSPEAR, LEFTY1, MTCH1, PIGZ, FGF13, MAP3K10, FABP6, CNOT3, ITCH, VPS52, PLEKHH2, CYTH2, TMEM64, NKX2-2, SYT6, NDUFB10, EPHB2, UCN, F2RL1, CSHL1, CCL25, LCE1B, IQSEC3, SH3GL3, CDX1, IL22, MAD2L2, PPFIA3, HLA-DQA2, OR2AK2, C2CD5, DDI2, PMP2, CSNK1E, SREBF1, NCBP2, WNK4, GPR68, ITPR3, YEATS2, CLEC4C, CALB2, AOAH, BCL6, VSTM2A, RPL26, CELA2A, DBI, FANCD2, DPYSL4, TMOD2, CASP3, HOMER2, VCP, EDN1, HLA-A, GABRR3, TNF, PRKG1, SLC39A6, CDK1, MUC2, EFHD2, CA7, NR1D1, STK25, CYP26B1, GRB2, GPR160, CLSTN2, TGFB1, DLG1, SHISA6, HNRNPA1L2, CFAP97D1, KDM1A, HLA-DOA, AZGP1, SLC39A14, GGN, CAMK2A, TGFBR3, FOXO4, OSBPL9, IQGAP3, KIF5A, SLC19A1, SAMD4B, RAMP3, CRK, PRCP, TYW5, SEMA3E, KIRREL1, CRY2, TJP1, HPRT1, C3, PHF10, MET, CSGALNACT1, MATR3, KYAT1, TSG101, KCNA1, SNCA, LUC7L3, MYO6, TYK2, HCN4, HIRA, DCTN3, IL20RB, GABBR1, LRP4, DEFB112, RAB2A, PTPRK, SDCCAG8, CXCL10, FADS1, GRIN2A, NPAS2, MACROH2A1, IQGAP1, DNAJC15, ZDHHC12, SINHCAF, CKAP4, SIX4, TXNDC5, DDX11, OR2D2, WNT6, PIAS3, IL27, TAFAZZIN, KCNC3, GRIK2, STX12, UBE2K, PGLYRP1, CYB5R2, IFNA10, DPP4, SOD1, MTM1, ATP6V0D2, SFXN1, DNAJB6, RORC, LAPTM5, PLEKHA3, CPLX1, LRRC8A, RCAN2, C2, CD300A, TRAF6, CATSPERQ, CNTN2, CDH13, GAS2L1, KCNS1, UQCRH, HTR2C, CCL4, KAT5, SEC11A, CD5, SACK1C, TRMT10A, CKB, HSPA5, PLXNA1, PEX6, F2, NCKAP1L, IMMP1L, KRTAP6-2, EVX1, CRISPLD1, IFITM2, PPP3R1, FOXE3, STPG4, SLC9B2, NBN, EDEM1, ATP13A1, NARS1, SGSM3, SENP6, NSUN5, DGKG, MAPK1, FLNB, BMPR2, PDZD7, FGF20, DCLK2, FBLN5, PRKAR1A, WNT4, RPS29, PTPN2, TRPM2, PRKACA, PARP1, ECT2, GUF1, CPD, RIPK1, CBLIF, CYFIP1, IL1B, DISC1, EPHA5, RPS26, DTWD1, SPEF2, MYOCD, CD200R1, SLURP1, LMO4, MAGED1, NFKBIA, EXOC8, FUNDC2, YJU2, CLN8, DDB1, PLA2G4B, INCENP, HIF1A, TMEM108, TCHP, OLIG1, CEP126, CLDN19, ROR1, PKD2, HS2ST1, MYORG, ITGB1BP1, ID4, PELI1, CYSLTR1, TP53, SMARCD2, PDE8A, KRT4, MAPK8, TEX14, TRH, PDE4D, LHCGR, SLC38A7, HSPA1B, CFTR, EPG5, PRKCE, KLRK1, ENTPD2, HCAR2, FFAR2, NRDE2, CD109, NUP37, MTCL2, ATP7B, CECR2, PECR, NCK1, TENT5B, RPL23, SCGB3A1, PYCARD, SPI1, RUNX2, S100A14, TRIM13, NCAM1, PINX1, UCHL5, KLRC4-KLRK1, RPL7A, MEIG1, C1QTNF12, CD6, PDPK1, EVI5, METTL16, ERN1, RDH11, MTFR1L, CSF1R, HIPK2, TMTC2, CHMP1B, STAMBP, SMAD7, CDC42, PITX3, SPN, NEDD4L, HOOK3, FCN1, HNF1A, WDR91, HJURP, LGALS9B, SRP14, GBX1, FUT4, PPM1F, MB, HDAC3, CFAP43, SSTR3, KIF14, VPS33A, MYEF2, YES1, DTX1, GGT7, EHD2, PIK3C2A, BRINP2, CSN1S1, DCAF13, CARD8, IL17RC, CD9, PLN, EFNA5, VPS4A, NRAP, TRPV1, CREBZF, WFDC10B, TUB, ELMOD3, KCNJ12, BCL2, NPR2, GOLGA8N, PTGDR, NCK2, CAB39, OPRD1, MUL1, ATP5MK, MAP2K1, KLHDC2, GANAB, CHRNB1, EXOSC8, NLK, HDAC6, INTS1, PRKCG, ELN, SLIT3, VAX1, CNN3, ITPR1, PLEKHA2, DUSP15, CLASP2, TAL1, FOSL2, SSTR4, WNT16, BNIP2, SLC37A4, ATP4A, ELF4, CACNG5, PPP1R12A, PIK3CD, GAA, HRH1, H1-4, ZNF516, GRIK3

Column: peerj-13-20467-s006.xlsx-c5_go_v2023_2_Hs_symbols-Unnamed_174
Genes (945): TENT5C, IFNA13, SERPINB7, ITIH3, CDH1, RAB20, DIS3L2, RPS3, NCAPH2, PAX6, RASGEF1A, IL34, CYP2B6, CAAP1, HSD17B12, WDR12, USP50, CCR5, VRK3, TRPM4, RAB31, RILPL1, LPAR1, RFXAP, F2R, CCDC88A, DLGAP2, MEIOC, ITGA2, TBXA2R, EML2, MT-CYB, TOB2, SORBS1, ERBB2, STAMBPL1, CDK5R2, SRCIN1, DICER1, CAPN2, EPO, RHBDD3, DRG2, WNT5A, PGLYRP3, KCNJ13, IGF1, EEF1AKMT2, CRP, THY1, STXBP1, NDNF, HIP1, ZFPM1, ZFP42, HMGCS1, NUP155, CSAG1, TOMM20, PSRC1, GBX2, OTOF, MTFR2, CLCN3, MPHOSPH8, HNF1B, KLHDC3, FFAR3, PLD2, P2RY1, BCL3, GATA4, GPSM2, ERBIN, HPS6, NKX2-3, CRTAM, UPF1, SPINK1, TSLIG3A, CASK, CASP4, PLXNA2, TDO2, LZTR1, SNAP25, HLA-DQB2, MTOR, GABRA2, MAGOH, KCNK9, RNASE1, NID1, IRX3, PLA2R1, STAT3, CREG1, PRKD1, CIB2, HECW2, CADM2, MEIKIN, CFLAR, RAC1, CLN6, RPL5, RIPPLY2, KYAT3, CLU, MID1, MAP2K3, VMA22, TCAF1, MRM3, SIGLEC12, SOCS4, SOX4, TRIM44, HLA-B, CENPS, RETSAT, SHFL, PIAS4, CLN3, CARD14, CLSTN3, WNK4, SLC7A11, DIRAS2, CRYAB, TPH1, LRRC8E, YEATS4, HNRNPU, MBL2, OSBPL11, LMAN2, AOX1, MECP2, STAC, SYK, PCDH15, DCAF11, HOMER1, NT5C3B, OR2W3, KDM2A, IP6K2, GNMT, ZPR1, MYO18A, CLPX, PORCN, IMMP2L, WDR77, NCK2, DEFB114, CBLN1, IL15RA, SIRT6, TADA2B, IL2RA, IL21, DDX51, NPM2, CLCF1, CCL3, UNC13D, FGFR2, SIRT7, CD38, NF2, NUP133, PDE5A, NQO1, TUT4, NFKBIB, IFNB1, RNF4, CBLB, CDC14A, SDCBP, DNAJA1, RDH12, CUL2, TP53BP1, CCNE2, SMYD3, TOMM70, STK26, JMJD6, CDX2, CTNND2, NDP, DCAF15, COX6C, CTSF, CACNG2, PAFAH1B1, IQSEC3, IFITM3, LAMP5, MDM2, NOS3, PIK3C3, PTPRM, SAMTOR, PRKAA1, STRN4, EVI5L, RPL7L1, MS4A4A, PRDX1, PGK1, CST11, EIF2AK1, INS, VIL1, SLC22A2, CNTN5, TTK, KIF2C, RAD51B, KCNMB1, CLEC4E, SLC36A2, MTM1, PSMD9, MAPK9, CLIC5, PEX7, TIMM50, SLC39A14, POFUT3, CLEC4D, PMEL, IRAK1, DUOXA2, SUN1, HMGA1, KCNC4, KIF18B, PPFIA1, TRPV4, EPS8L1, HRG, DUSP1, EGFL6, EIF4EBP2, NDFIP1, WAC, PHB1, FMN1, SCN7A, TMTC3, HADH, IFNG, LSM2, DLG2, CACNA1S, IRAK2, SNCB, B4GALNT1, GOLGA8O, PNPLA8, CD93, POLR1H, CEP192, ULK1, CSNK2A1, IL4R, TINF2, METRN, NET1, QARS1, FCER1G, WWTR1, SH3BP1, JMJD7, PTK2, EPHA6, CELSR1, TTC21A, PLPP3, ICAM1, USF2, CSNK1D, PRICKLE1, ZAP70, HES1, DYNC2LI1, GAL, URM1, OPRK1, GJA10, ENTPD7, DTWD2, COL4A3, KMO, COL8A2, E2F7, RASGRF1, DPYSL5, XCR1, C2, GRIN2B, H1-10, SLC2A4, PQBP1, COBL, HSPA9, GHR, MIEF1, HSBP1, SLC5A3, SVIL, BLMH, CREBZF, ATP5PB, GAS2L3, KCNS2, PPP3CA, SFRP2, CNTFR, SIX2, CYB5R3, TREM2, SOD1, JPH1, GLRA1, TAL1, CUX1, IL6ST, CEP19, NMS, VSIR, CEBPA, NKX2-1, SCN5A, GABRA5, CHMP2A, HLF, UQCRQ, SEPTIN7, SAC3D1, C4A, GP2, CLEC7A, FOXP3, SLC9A1, SERPING1, VPS33B, CHD1, SLC10A3, EIF4G2, HLA-DPB1, CD6, PLEKHA8, SNX5, LPGAT1, RABGAP1, CHRNA1, EEA1, GNA14, TRIM68, CTBP2, BRSK2, NCF1, SEMA3F, NHLH2, WDR62, SMCR8, RGCC, HEXB, PLET1, F2RL2, KLF2, MSX1, CLDN4, TESK1, CDK5, OSBP, DHCR7, SBNO1, CARTPT, CTNNA1, WIPI1, SEMA4C, CCL11, PRKN, CIRBP, CRIP2, KCNA2, CD40, CPLX2, CDK5R1, ZNF146, MAGI2, DEFB113, CFAP44, WFDC11, EGR2, CPE, MT-ND3, RANBP2, SERPIND1, SAFB2, TNF, AWAT1, SMARCD3, DNAJC19, TACR1, FGF7, DAB2, MCTP2, SNX1, EDN1, DLG4, PLEC, NPR1, HEMK2, DHPS, BMP5, HMGB1, CASP8, PTGDS, PIN4, KRTAP6-3, FASLG, SYN2, HCRT, TRPV1, UQCRHL, KIT, CROCC, C2CD2L, EGR1, GINS2, EME2, GRIP1, DNAJB8, FOXD4L4, ITGB1, CDKN1A, HS3ST1, TLR1, PXK, CCNY, DLG3, PSEN1, NTRK2, F2, LCE1C, SLC38A10, SFXN2, PRNP, XDH, BAP1, IL23A, RDH10, PPIB, RBM20, GSK3A, PPM1N, CIBAR1, SRRM1, SLC8A3, PLEKHA1, MEF2C, LEFTY1, LRP8, SCN9A, MYF5, HNRNPA1L3, RAB21, HOMER3, NCBP1, GRID2, OR2S2, DRD3, MTPN, GPER1, S100A7, CFAP36, DUSP22, NR1D2, CCL2, MAPK8IP2, PRKCA, EIF2AK3, CAP2, CYP11A1, ELK1, GRID2IP, RNF112, F2RL1, CALCA, FGA, MMP9, WNT3A, TUBB8, TNFRSF4, ITGA4, SYT1, EOMES, VEGFA, PPP1R12A, KRT6A, C3orf62, TLR2, CD274, PCIF1, PPP3CB, B3GAT3, PFKFB1, DDX59, PATZ1, CHEK2, PRKCB, MLST8, CCL5, LCK, YIPF1, USP48, TAP2, ATP9B, DUSP16, PAK1, STK36, ZBTB40, CNOT3, NCK1, TRMU, BCL2L1, SLA2, ALDH5A1, RDX, ITGA8, SOST, OGN, PLA2G4C, CLDN3, SIX1, MAPKAP1, VWC2, LIG4, TCP1, CTSH, IL1A, CREB3L3, CD160, SCN10A, HOOK3, BNIP3, CAB39L, DPYSL2, FXYD6, MEF2A, TLN2, B3GNT9, MAP1LC3A, VWC2L, IFNL1, SEMA3A, SLC6A17, NUP42, IL36R, NOP53, SAPCD2, CPEB1, ARLN, CACNG6, CXCL16, KDELR1, SNAPIN, LRRC15, GDA, NPC1L1, TNFRSF1B, PDGFB, GJC2, CCNK, GCK, FANCM, CAMK2G, SYT5, TDRD5, ETV4, STBD1, GSTP1, PDS5A, TNIK, SMAD2, GABRR2, HDAC6, PARP6, CLEC10A, PKD2, HSPB1, FBXO32, FZD1, SF3B4, KYAT1, FCN2, FZD5, FN1, H1-5, PDSS1, MUL1, PMS2, KIRREL2, SCN8A, SET, EIF4B, DAW1, ATP6V0E1, MED1, FOXP1, GAPDH, PPARGC1A, PER2, PROC, REXO2, KLF5, RPS27L, CSGALNACT2, SEMA3E, BCL7B, F3, PPP1R13L, KCNH1, VHL, SCMH1, ELMOD2, DCLK2, PAGR1, RYBP, GTPBP3, NFE2L2, DSN1, PIGK, SLC25A46, VCL, PENK, PAX8, CAMK2A, CACNB2, CHI3L1, TASOR, CNOT4, PPP3R2, DDX39B, HBP1, CD74, PAK3, RBMS3, CST3, RGPD1, CHRNA2, CTU1, CLDN19, TRMT10B, GANC, UCN, GDAP1, MAP1S, SHARPIN, SETMAR, XBP1, CDH5, IL12B, EXOSC9, DMRTC2, XRCC6, MYO7A, BRINP3, ATP13A2, GSDMD, FEM1C, ZDHHC2, UNC93B1, CHMP7, BCR, CEP89, FGF10, TMBIM6, EDEM2, WNT16, SMAD1, ATPAF1, MALRD1, STRN3, SSH1, TMOD3, STX2, SQLE, ARL14, CCNI2, FUT7, CDH2, RASAL1, CEP72, TRIM39, PLXNA3, FUT4, DAZ1, IFI27, ATP4B, NRG1, KCNE4, GLIPR1, RPS6, LAMA2, NPNT, HSF1, CCAR1, CACNA1B, HLA-DQB1, PPARG, HOXA7, ERN2, RFX6, CBX5, KLRD1, MAPK12, UBQLN2, ORMDL3, MTCP1, SREBF2, PALS1, MAVS, NKX3-1, SMAD3, CAMK2B, HYOU1, PRDM7, STX16, CDK5RAP3, HCK, OR2AP1, POU4F2, KNTC1, KIF5B, SLC35A2, FBP1, FOXJ1, LAMC3, PIK3C2A, NDEL1, RPS28, SHH, KTN1, TNR, CDC73, SRC, MAP7, TBPL1, SRF, GPC3, HLA-DOB, ENPEP, THOC2, TWF2, TP53, GRIK3, PYCR3, DAB2IP, TMEM14B, SLC38A8, HDAC7, C1QTNF1, TNFAIP3, EDN3, USP47, SETD1B, GPR161, IL22RA1, XCL1, EFNA5, MALT1, SLC39A8, DRC7, BTRC, PIP5K1A, ZMPSTE24, YAP1, IL4, CTNNB1, FEM1B, TYMP, EXT1, SPART, CYTH3, OR11H4, SIRT2, DDIT3, GDF7, CCR2, SLPI, SMPD4, GID4, DBNDD1, CKAP5, RPP14, METTL17, PIK3C2B, ATP8B1, C5AR1, SKOR2, DCT, SOX5, DACT2, GABARAP, GCG, STARD8, GATA1, FAR1, PPM1M, LEP, CHRNA5, CCDC3, EZR, RELN, HDGFL3, BMP2, SLC8A2, UBXN6, NOD1, DAGLB, GOLGA8T, IL1B, FABP7, TARBP1, VTI1B, STK24, MFN2, CD24, DVL3, INHA, SESN2, CENPF, CTSK, LRWD1, PPP1R14D, OR2D3, PRKCI, CALR, RCAN3, CNN2, DVL2, ITGA6, TBX3, HPN, EPHA2, IVD, CXCR3, GRIK4, FOXF2, FZD7, GRM5, RNF34, FHDC1, FPR2, TJP2, RSPH4A, LILRB1, SOX9, HTR1B, CDK16, ITGB2, MYADM, MAP2K2, TNNI2, LACRT, TAF7, CCL28, LEFTY2, LGALS9C, PIP5K1C, OLIG2, RETREG1, MYCBP2, EPB41L4B, SPEM1, CXCL11, FLOT1, GIP, MC1R, NDUFB11, JAK2, IGSF1, WDR19, RAB27A, SHISA7, GBA1, CD53, CRKL, SHROOM1, PIK3CG, SOCS5, SNCA, LEPROT, KLF7, FNTA, TNN, MAP3K13, CD300LF, RHEX, NSG2, TF, CHIA, RAB10, DPP4, MR1, CHMP2B, CHD7, VPS53, STEAP2, DGKH, XRCC5, C1orf146, TRIM21, GPR18, SLC2A1, KRT7, NCKAP1L, EDIL3, PDGFA, GAPDHS, POMK, EIF6, ROS1, EID2, OTUB1, RAP1GDS1, COPS5, ERBB4, PPIL2, CFTR, TPT1, ESS2, NR2E1, KLHL25, POLE3, KAT2A
